Paper: PMC12571111
Gene lists read by software from the paper's tables and supplementary files (Rummagene). Names were converted to human gene symbols, whatever the organism studied; row order is not kept.

Column: qiaf131.nxml-Table_2-Gene
Genes (6): FADS2, FHL3, HLA-DRB5, HLA-DRB1, RPL28, TMEM258

Column: qiaf131_supplementary_data.xlsx-ST2-Supplementary_Table_2_Results_of_the_two-sample_MR_analysis_on_the_causal_role_of_CD4_T_cell_expression_profiles_on_CRC_development
Genes (1450): GRPEL1, TMEM141, KGD4, ZNF718, ARL14EP, INAFM1, PDE9A, INTS13, PDLIM1, ZNF584, NPDC1, COX14, SPATC1L, EMB, IMP3, GLB1L2, SH3BP5L, PASK, POGLUT3, IL12RB1, CPNE1, HELB, CTNNAL1, ZDHHC2, CENPP, GIMAP4, NIT2, GRHPR, GPX4, HRH2, TNFRSF18, TGFB1I1, ACTMAP, SNCA, VEZT, RAB27A, GSTM4, TMEM273, PRMT2, PRELID1, COPE, ITM2C, ABCF1, C9orf78, GDPD5, CEBPZ, TIMELESS, HYAL3, RWDD2B, COPS6, DTD1, CAPSL, LYPD3, MLKL, CARHSP1, LDHC, KRT72, EI24, ZNRF1, CTSW, FAM229B, MRPS6, ABRACL, EIF2B3, ADGRE1, IARS1, MAD1L1, TUBE1, NLRP2, PHPT1, GYPC, LAMB1, NAPRT, CCDC57, SLX9, ITGB3BP, BSPRY, MRPL42, NEK3, EIF2AK1, PWP2, CYP4V2, SERPINF1, JHY, MT1F, HNRNPL, CAMK1D, ZC3H8, NDUFA9, POLR2I, CBLB, TOR3A, BIN1, TOX4, FLYWCH1, PIGC, FADS1, HLA-DRB1, ANKS6, CD52, MTFMT, RPS25, C6orf62, HDAC3, KHK, SLC27A2, BSG, CENPQ, SYNM, ALG8, TIFA, H2AZ2, HMGB1, LSM5, PSTPIP1, ATP5PO, GFM1, IVD, EVI2A, CEP63, RSL24D1, AKIRIN1, RAB29, HACD3, PHGDH, SERPINE2, MRPL19, UBASH3A, ZNF502, ABCD4, DUT, NMNAT3, MRPL30, ANTKMT, PLEC, EIF3F, BTN3A2, COPB1, PPA2, VMA12, SH3GLB1, RHOF, ZNF83, FES, GNG5, DARS1, RAMP1, C14orf119, DNMT1, SRRM1, CDC7, ZNF587B, SERPINB9, GPR155, ASF1A, LXN, PPP1R15A, NSG1, TCTN3, GATC, RCSD1, CMTM7, FADS2, RBCK1, CGREF1, JAKMIP2, ETS1, DEMA1, TMC4, GGNBP2, IGFLR1, ZNF783, STK17A, KIN, RAB6B, F5, HSD17B12, UBALD2, CELA1, TYW1B, SHISA5, ZC2HC1A, ZC3HAV1, NIBAN1, RPS26, WDR46, LDLRAP1, IFITM2, NPRL3, PRPF6, ASAH2B, SCAND1, KYAT3, ZNF638, RPS6, GBP7, CCDC25, HMBOX1, NT5DC2, BTN2A1, NUDT2, ZBTB25, EEF1E1, ZFAND2A, TSPAN32, RPL11, MAST3, DCAKD, PPIA, FAM162A, RBL2, SNRNP27, STMN3, TRMT10B, GRK4, NDUFV1, MLF2, BBS2, PPIP5K2, DDT, TGFB1, DIS3L, APMAP, CGAS, CCNDBP1, NT5DC1, HLA-E, CNDP2, CD59, NTPCR, HLA-DRB5, CCDC74A, HROB, TOGARAM2, ZNF492, POLR1D, PLTP, LAP3, SIRPG, PACC1, TBCD, GIMAP7, LAPTM4B, KAT8, IFI27L1, EML4, IFT88, GBP3, ZFP57, XAB2, GCAT, DDX1, STAP2, COPG2, CBLN3, PLEKHH2, NDUFV3, MPI, PGD, CHCHD2, TTC39B, LRRIQ3, MRPL12, APOL2, MICAL1, PHLDA2, MARCHF5, D2HGDH, TRIM23, MOB1A, ARPC5, MAST2, RBMS1, CFD, TAMM41, ACTR8, CCDC66, LKAAEAR1, CTSS, STMN1, TMEM50A, BKGD, UQCC2, SLC35B4, PDHB, C1orf216, TMEM177, TMEM121, PPP3CC, LSM14A, CCDC91, RPS6KB2, TTF2, ADCY7, SLFN5, SDCCAG8, M6PR, ACYP2, S100B, FOXN2, STX4, MUTYH, FLYWCH2, TCEA2, C1QTNF6, MOSPD3, RFT1, THEM4, PLCE1, NEMP2, SP140, TMEM120B, HLA-DPA1, METTL13, ARL16, FTSJ3, SLC22A5, RPS23, MRPS22, TMA16, FDFT1, PRPF31, ACAT1, TMEM140, SRP72, NMI, CALR, MTSS1, AIMP1, IL1RN, ELOVL6, KISS1R, SLC25A39, ACTR5, PGAP6, UCHL3, LRPPRC, CERK, TMEM204, FAM153A, RUVBL1, SCCPDH, SAMD3, FN3KRP, CHMP1A, MRPL35, UNC50, PPP2R2D, ARL6IP4, GFPT1, ACER3, CD151, BRD7, GNG8, HTATIP2, GLRX2, RRP7A, PRKD3, EIF5A, TPD52, NRF1, B4GALT7, CIB1, WDSUB1, ANK1, UBA6, GINS2, NXPE3, CHRNA5, ZNF765, CAMKK2, ARL6IP5, CWC15, LENG1, GOLGA8B, U2AF1, YBX3, TPGS2, ERAP1, UBE2Z, SDHC, PPP1R14B, MAP2K1, MTG2, CD3E, CENPW, SKAP2, PLGRKT, NUDT18, CPNE7, SPTLC2, UBXN6, MORF4L1, GIMAP5, COMMD10, PHOSPHO2, QDPR, SLC38A1, CFH, SAAL1, TMEM230, SPCS1, CLDN7, REX1BD, NDUFS8, CEBPZOS, ENDOG, IVNS1ABP, ZNF587, ADK, LCLAT1, DDTL, PMPCA, DOCK8, CTLA4, ICAM3, MKI67, CKS2, PTPN4, PTBP2, RMI2, PEX11G, ZBTB32, IRAK1BP1, TRA2A, NQO2, ABT1, MAPK13, P4HA2, TTC32, HLA-A, CTNNBL1, FAIM2, LACC1, CACUL1, HSD17B7, NDUFB1, MRPL10, STK17B, UBE3B, MYH11, GCK, HELLS, ALDH3A2, PYROXD1, RINL, HLA-DQB2, ZNF155, HPGD, SPNS1, SPATA33, ITPA, DENND6B, FAM184B, PIM1, PPM1M, AKAP11, SLC35G2, ZNF429, NDUFA12, ISCA2, DTWD1, SEMA4D, KIF2A, TKT, ADI1, OXLD1, LMCD1, RNF175, MANEA, PLPP2, NMB, CENPK, VWDE, DHRS7, CARS2, ZAP70, USP44, QPRT, CCZ1B, SUSD3, KIAA0040, ERGIC3, EPRS1, TAF8, CDK10, ZNF738, COL18A1, RTN4IP1, ANAPC10, PCYOX1L, DDX42, CALM3, TRNT1, DUSP16, COA8, SGTB, ABCG2, MRPL39, LAIR1, SRI, NINJ1, NUDT4, ECHDC2, MYCBPAP, PPP5C, RASGRF2, TBC1D17, HAUS8, GSKIP, TMEM45B, GSTM3, GNPTAB, FCRL3, CRYBB2, HAGHL, VAMP2, ETV7, MED8, TMEM106C, DMAP1, CNOT11, PBRM1, DNPH1, EAF2, THUMPD3, NAE1, ERAP2, AMDHD1, OSTF1, KLC1, POLR1E, RAP1GDS1, PDE4A, ENDOD1, RPRD2, ERCC6L2, GTF3A, NSUN6, AKAP10, HNRNPH1, CD6, TESPA1, NMT2, ZNF506, ATIC, TMEM156, TYMS, LITAF, HIBCH, PYCR3, IGSF22, RPS17, MRPL21, PEX5, MDM4, FAM221A, PCBP2, NUDT8, TSFM, CEP72, C1orf174, USP53, TRIT1, PPP2R3C, RAI1, H2AZ1, PRKAG1, MMP24OS, PREX1, TRAT1, SMAD5, RAB33B, NAP1L4, KNOP1, DNTTIP2, ITPR2, SCRN2, PPT1, KLRG1, SSR3, STIMATE, RPSA, NDUFS5, PTER, DTD2, ABCD2, MRPL14, MED16, ATP1B3, IAH1, SMIM10L1, DHRS4, CCHCR1, ORMDL3, SFXN2, MTHFS, MEAF6, SQOR, UGDH, CNOT9, TSEN34, NDUFAF6, SIVA1, GGT1, SERINC5, LAMTOR4, HIGD2A, SERHL2, ITGA2, SMDT1, ASRGL1, NDUFAF8, CCDC137, CPPED1, PGPEP1, NIPSNAP3A, BLK, DCXR, ABCA7, NPIPB2, CFLAR, NCF4, LRRC61, PIGP, YIPF4, OSGIN2, APOBEC3H, MRPL34, BACC1, SLC18B1, ANKLE1, PRELID3B, SIRAL2, ADAMTS7, ZNF684, ALOX5AP, TMEM87B, SUPT3H, ALDH18A1, PDIA6, C10orf95, NARF, MANBA, DUSP14, TSEN2, GPR180, IFIT5, NEIL2, TYMP, NBEAL2, PRPSAP2, ZNF77, CEP44, SGK1, EIF2B2, RBM43, POLR2D, WASHC3, NFATC1, LAX1, RBAK-RBAKDN, MYOM2, PRDX6, EYA3, ST3GAL5, NFE2L3, IMP4, KNSTRN, ARSA, ATP5IF1, APIP, PPP1CB, TMPRSS6, MSH3, FUBP1, PAAF1, H1-3, RGS19, NSA2, SAT2, PSMG1, VCL, CCT4, TRABD2A, HAGH, SCIMP, NELL2, VAMP4, EBPL, TMEM50B, BANF1, DAD1, DPP7, SNRPD2, CCNG1, CFL2, SH3BP5, C11orf24, BCAS4, CACNB3, TMBIM4, GDI2, SLC25A1, TMED9, RHOC, MRPS18C, GAA, PROB1, ACOX3, MARCHF2, SEPTIN10, SMC4, UBE2E2, ATP5MC2, CSNK2A2, AGA, AIF1L, PIDD1, DDRGK1, PLPP7, RNPS1, PPWD1, FHL3, KLHL6, STK39, PKIA, LYPLAL1, POMZP3, RWDD4, RCN1, ACTA2, FAM43A, MORC3, EEA1, SMIM26, HLA-DQB1, PIGF, HOXB2, APOLD1, NDUFA6, GCDH, B4GALT4, DAAM1, ZNHIT3, ATP23, MRPS21, RSU1, LRR1, CIB2, MAN2C1, SUCLG2, HPS1, MGMT, ZNF79, PNPT1, UBE2D3, CPA5, CCDC122, WDR83OS, DNTTIP1, CARS1, ASNSD1, KANSL1, ZSCAN18, DMAC2L, THEMIS2, SPATA20, NUP107, BDH2, ENO1, S100A13, IRF5, SNAPC4, IQCB1, MRTO4, SPCS3, TUBA1B, ULK4, YEATS4, CNOT6L, POLDIP3, BAG6, CCDC152, SLC11A2, YIPF5, TWSG1, ELMO1, LTA4H, GSTO1, DNAJC16, FLVCR1, SRD5A3, HLA-B, LGALS3, FAM117B, CTSC, RPTOR, CIAO1, GCSH, POLR1H, CST7, TMEM126A, ZNF34, ASL, CALHM6, ADNP, ZNF793, C8orf88, PHLDB3, B4GALNT3, HIKESHI, AKAP7, IL18R1, ELP5, NMRK1, RPL14, PFDN1, CAB39, MCUB, COX17, FAAP24, GCFC2, GLIPR1, TRAPPC2L, CCSER2, HSD3B7, SDK2, MIX23, ANKEF1, MPZL3, ABHD6, GNGT2, TOP1MT, TAPBPL, ORAI2, SLC25A24, RPLP0, PHF5A, MRPL36, GNB5, HBS1L, KCNA3, EMC3, MORN3, PIP4K2A, RNH1, PILRB, ZNF354A, EPHX2, ACCS, RGS14, DUS3L, FAH, STARD5, CLNS1A, MRS2, PIK3IP1, SF1, BDH1, POLI, ZNF215, ADAM19, NUCLEOLIN, FBLN5, ADTRP, ARL4C, TIMM10, TBCK, EIF2A, JAZF1, UBR7, WDHD1, CEP128, SLC35F3, DEAF1, FZD6, MFF, LIMS2, C21orf91, ATAD3B, PI16, FASTKD3, PLAAT3, REEP4, AMFR, ERCC8, SMIM19, QRICH1, PCCB, AKIP1, CTSL, BLOC1S5, CTU2, ZNF302, PTGR3, LRPAP1, METTL3, CFAP95, SHMT1, SPSB2, TIMCC, MIDEAS, SNX16, PPAT, TPI1, CENPU, ADAMTS6, GPR160, PADI4, RIBC2, XYLT2, PSMB9, HDDC2, HLA-DRA, C5orf34, RPS16, CCDC134, LZIC, ATP5MC3, CBR1, ZNF593, SNRPC, IMMT, MLH3, CDC25B, GIMAP2, TXNL4A, ORAI1, ADPRM, GMIP, VAMP8, ESR2, ADH5, ALDH16A1, PPIE, HSDL2, KIAA1143, AK9, KRI1, SP2, PPA1, GPR87, CDC42SE2, SUMF2, PPP2R1A, PIGH, CAPN12, SDSL, ISCU, DCTN5, PRMT7, NCOA7, AP2M1, ZRANB3, XRRA1, RPS3, NIPSNAP1, FIGNL1, PLAC8, LSP1, EXOC3, CSTB, MRI1, TSG101, EPS8L2, ANKRD40, SNAPC1, SUPV3L1, INTS8, TSLIG3B, NME6, MAP4, POP5, PWP1, RNF24, TUFM, ADAM17, NTAQ1, LIMD1, ZCRB1, SMC2, CISD1, DNAJC15, UBE2F, MTUS1, PAK4, METTL18, TRIM13, TMEM9, PCNX4, TNFSF13B, ZNF677, B4GALT1, RAB27B, NDUFS3, HAUS2, DNAJA1, OMA1, IMMP2L, KPNA4, ZNF561, SSBP4, PSMF1, MRPL53, UQCRH, SRR, SLC25A26, TFB1M, RAC1, SNU13, PLEK, TIAM2, ZNF880, BORCS5, WIPI2, SESTD1, GINM1, SRGAP2C, LOC124902694, RAB2A, ACADM, TIPRL, ME2, SPRYD4, WDR41, CDC42EP3, MLST8, FOXRED1, HSD17B4, RPS11, RNASET2, GNPDA1, NDUFAF1, AP4M1, COA6, NBPF3, COA7, ZNF749, ZNF160, DEPDC1B, PARK7, ZNF552, BMF, ERO1A, PTGIR, FAIM, NDUFB9, LY86, KIF16B, CARMIL1, RETREG1, CD47, KCNK15, RAD51C, FNBP4, MAP3K12, YBEY, CCT8, DCAF13, GCC2, MRPL51, RPA3, TLK1, SMCO4, TPRA1, KRT1, SH3YL1, CCNA2, JAML, KRTCAP3, TSPYL1, AHI1, COX7A2L, ENOSF1, PRDX5, ANK3, UBE2L3, EVL, DYRK4, COX11, CRIPT, BORCS7, LTBP3, RCHY1, GIMAP1, TCIRG1, RPL28, FIBP, HSPBAP1, MT2A, SEPHS2, U2AF1L4, FKBP11, RNF5, CAMLG, QSOX1, RFWD3, GEMIN7, SERPINB6, F11R, PUS1, POLE4, NCF2, POC1A, ERICH1, RBM11, OXNAD1, TSTD1, TAPBP, TEDC1, HLA-DQA2, C1orf50, KIAA0513, HLA-F, SAMM50, CBR4, MRPL23, SRP19, TMOD1, SYTL3, TOMM7, SMARCB1, NINJ2, HOXB4, MTERF4, MCFD2, DDX59, GNL2, MESP1, DDX11, NDUFB3, SURF1, HLA-C, AIF1, PAFAH2, HSD17B14, HDGFL3, APOBEC3G, SRPRB, PRKCB, TMEM143, RPS9, EEF1AKMT3, ACOT4, NOP16, DRC8, LPXN, LIN52, TRMT112, APOL4, CENPN, PEAK1, TMEM44, LPIN1, MMAB, HDHD2, VARS2, SETD9, EVPLL, PLEKHA1, TRIM4, KLHL18, MED21, COG8, HEATR6, ARL17B, RPS5, TRMT61B, KCTD11, AGMAT, TSPAN4, SLC1A4, SULF2, DELE1, TSGA10, CMTM3, MIMS1, NDUFA10, GATD3, GCH1, SMC1B, PARP1, LRRC23, LMOD3, ZP3, PEPD, GSDMA, NAAA, USP39, RPL27A, TAF1B, GSTP1, GLDC, WDR18, RMP24, SMIM20, RPL8, DHRS4L2, C20orf204, SEPTIN2, TMEM9B, LRRC75A, PSMB5, DR1, LIPT1, SCD5, ATRAID, CBR3, SNAP29, HNRNPUL1, TFAP4, PAX8, LIAT1, VAMP5, IMPA1, CENPM, ZNF573, MRPL43, ROM1, SAR1A, NMD3, RPAP3, EFCAB13, POLA2, HRAS, DRAP1, NDFIP1, COQ5, PPIL3, SCGB3A1, CHID1, NUDT22, SETD4, PLA2G4C, PIGV, DDX17, CAPG, ANXA6, ARHGEF35, ARHGEF10, PLEKHN1, ANKDD1A, MAPDA, SKP1, SRA1, COQ2, ANKH, RPS10, TNFRSF14, HVCN1, IFITM3, C4orf33, TEN1, STMP1, SRP14, SAYSD1, ARRB1, SP110, SESN1, CHMP2B, IFI27L2, RNASEH2C, ANXA3, SLC4A7, DRAM2, MXRA7, G3BP2, INSIG2, GPC1, PABPC4, SPACA6, XBP1, SRBD1, GRAMD1A, PTGER4, SLC2A14, PRPF40A, NT5C3B, AOAH, CCDC138, ATG101, ANXA5, TXN2, STYXL1, CCT3, CCDC163, ATP6V1E1, KRR1, PTMA, SPG21, XKR9, ZNF85, MITD1, CLEC2B, MGST2, PPP2R5C, CNOT6, METTL8, CLSTN3, GADD45A, S100P, C11orf21, ECI1, TRIM38, TRAPPC4, UPF3A, BST2, CTDP1, ATP6V0D1, MICU3, ADAM15, TACC1, REEP3, SERPINB1, GSDMD, POLR2E, RBM6, VMA22, CARD8, KCTD5, FAHD1, METTL26, ERN1, SPAG7, OCEL1, MRPL20, ARHGEF19, WARS1, SDC4, C5orf63, VRK3, ZNF846, VPS28, NPAT, DSCC1, S1PR2, MRPL48, BCL2L14, FAM241A, CUL3, LRRC8C, COG5, CCDC167, STK32C, CDC42, RPL12, CHPF, ESD, BRI3, PSMA4, RPS18, TIMM13, TMEM258, SUPT4H1, CORO1B, TMEM120A, JAKMIP1, TTC9C, PDS5B, PSMB3, NUF2, EXOSC7, FASTKD4, EFCAB7, CNKSR1, DDX51, SLC35A1, FRAT2, MZT2A, LIPA, NME4, ZNF257, PRXL2A, RETREG2, ATP6V0A2, CHURC1, C19orf53, FBXO25, MGST3, EPSTI1, COA1, MMEL1, CCAR2, BCKDHA, SGF29, CAMK4, TBCA, BET1, MRPS34, TRIP6, XPNPEP3, AKR1C3, GPX7, VPS16, MICB, ZFYVE19, RHOD, PFN2, WDR4, H6PD, CYB5A, PSMB1, RABAC1, UFSP2, B3GALNT1, SMC6, SLAMF7, MRM2, RABGGTB, SYCE1L, TMEM33, KDELR2, COX6B1, HLA-DMA, MAF1, METTL27, NELFCD, PSMD13, NUTF2, C2orf15, PRH1, CHPT1, ANAPC13, SRSF6, CAT, FCGBP, P2RX4, RMND1, DHFR, MRPL28, MFN1, MBP, SLC2A1, TMEM80, RABGGTA, SLC25A29, ENTPD1, VASP, PEX6, NIPAL1, SRGN, TTC38, KRT10, TPM1, ZNF266, TLE4, ABHD10, NADSYN1, MCCC1

Column: qiaf131_supplementary_data.xlsx-ST3-Supplementary_Table_3_Genes_in_the_two-sample_MR_results_supplementary_table_2_which_pass_an_FDR-P_0_05; qiaf131_supplementary_data.xlsx-ST4-Supplementary_Table_4_Full_genetic_colocalisation_results_for_CD4_T_expression_profiles_and_CRC_development
Genes (76): STMN3, HLA-E, MRPL28, D2HGDH, TMPRSS6, C1orf216, ZFP57, ITPA, ORMDL3, PRKAG1, CWC15, HLA-DRB1, SLC11A2, ELMO1, KCNA3, NCF2, TRIM4, PREX1, HLA-DRB5, ZFYVE19, CTLA4, HMGB1, SDC4, RPL28, SMC1B, CAPN12, CDC42, LOC124902694, PSMD13, ARPC5, PRMT2, PILRB, CENPW, ABCF1, TUBA1B, SPATC1L, EVI2A, HELB, ADAM17, STIMATE, CTSS, CCHCR1, ZNF584, IAH1, PTGER4, ASAH2B, ANXA6, ACADM, HLA-DRA, RPS10, S100B, RPS5, FADS2, ARL6IP4, TMEM45B, YBEY, RIBC2, FHL3, METTL27, TRMT61B, ABT1, TMEM258, LAMTOR4, FADS1, RAB29, TMEM87B, RNF5, HLA-A, ZFAND2A, NDUFA12, SLC25A26, DRAM2, ARHGEF19, PPA2, HLA-DQA2, DARS1

Column: qiaf131_supplementary_data.xlsx-ST4-Unnamed_2
Genes (75): HLA-DQA2, ARPC5, ZFP57, SPATC1L, RAB29, PRMT2, HLA-DRA, ADAM17, HLA-E, CWC15, S100B, RPS10, LAMTOR4, SDC4, SLC11A2, RNF5, PPA2, FADS2, ITPA, TMEM45B, ABCF1, CTLA4, TRMT61B, TMEM87B, YBEY, EVI2A, RPS5, HLA-A, STIMATE, ARL6IP4, CCHCR1, NDUFA12, MRPL28, STMN3, PRKAG1, TMEM258, PSMD13, PILRB, HELB, ACADM, PREX1, FADS1, DARS1, ZNF584, ORMDL3, TRIM4, ZFAND2A, ZFYVE19, HLA-DRB5, ASAH2B, NCF2, ABT1, SMC1B, CTSS, RIBC2, ARHGEF19, KCNA3, CAPN12, FHL3, RPL28, CENPW, ANXA6, TMPRSS6, ELMO1, PTGER4, HMGB1, C1orf216, DRAM2, METTL27, IAH1, SLC25A26, D2HGDH, HLA-DRB1, TUBA1B, CDC42
